Paper: PMC8267906 (part 2 of 2)
Gene lists read by software from the paper's tables and supplementary files (Rummagene). Names were converted to human gene symbols, whatever the organism studied; row order is not kept.

Column: Table_9.xlsx-Transcription_Factors-Unnamed_9
Caption: feature at all in the top 180 enriched transcription factors in shNR4A3 cells ( **Supplementary Data Tables 9**)  _Metacore analysis table shNR4A2 (full list)  Click here for additional data file
Genes (21): BCL6 DACH1 E2F5 EPAS1 FOS FOSL1 FOXF1 KLF4 LHX2 MAF MAFB MAFG ME1 MITF MYC PGR RARA SNAI2 TCF4 TEAD1 XBP1

Column: Table_12.xlsx-Cluster_4-6_Gene_Lists-Unnamed_0
Caption: _Clusters 4,5,6_Gene lists and Gene ontology analysis  Click here for additional data file
Genes (865): A2M ABCA5 ABCB1 ABCC3 ABCC4 ABCE1 ABHD14A ABI2 ABRAXAS1 ACAA2 ACAD8 ACAT2 ACO1 ACP3 ACSM3 ACSS2 ACTR2 ACVRL1 ADA ADAM12 ADAMTS10 ADAMTS15 ADAMTS4 ADAT2 ADD1 ADGRD1 ADGRE2 ADGRG6 ADGRL1 ADIPOR1 ADRB2 ADSS2 AGO2 AGPAT1 AGPAT5 AHCTF1 AHDC1 AIFM2 AIMP2 AIRIM AJUBA AK5 AKAP1 AKAP13 AKR1C1 AKR1C2 AKR1C3 ALDH4A1 ALOX5 AMER1 ANK3 ANKLE1 ANKRD18B ANKRD46 ANLN ANTXR1 ANXA1 AOC1 AP1S1 AP2M1 AP3D1 AQP3 ARFGEF3 ARFIP2 ARHGAP18 ARHGAP27 ARHGEF17 ARMC9 ARMCX1 ARPC1A ASB13 ASB2 ASCC3 ASIC1 ATL3 ATP1A3 ATP23 ATP8B1 ATP9A ATRAID ATXN2 AUP1 AZU1 B4GALNT1 B4GALT2 B4GALT3 BACE2 BAIAP2L1 BBX BCL2A1 BCL2L12 BDKRB2 BEND3 BHLHE41 BICDL1 BLTP3A BMP2K BRIX1 BTBD7 BTG1 BTN3A3 BYSL C11orf96 C12orf75 C1QA C1QC C1orf21 C1orf54 C3AR1 C4orf46 C9orf78 CAB39L CACUL1 CADM2 CAMSAP2 CAMTA2 CAP1 CAPN6 CARD16 CARNMT1 CASP7 CAV1 CAVIN3 CBR3 CBX7 CCDC102A CCDC169 CCM2L CCN1 CCNB1IP1 CCNJ CCNY CD14 CD164 CD244 CD300E CD38 CD47 CD48 CD70 CD93 CDIPT CDK18 CDK5 CDK8 CENPQ CEP164 CERK CFAP68 CFAP97 CFDP1 CHAC1 CHLSN CHML CHPT1 CHST10 CIB3 CIRSR CKM CLASP2 CLCN4 CLIC6 CLIP2 CLIP4 CLU CMTM4 CMYA5 CNIH4 CNOT11 CNOT6 CNOT6L CNOT7 CNPY3 COL15A1 COL27A1 CORO1B CPE CPEB4 CPLANE1 CRABP1 CREB3L1 CREB5 CREG1 CRELD2 CSF2RB CSNK2A1 CSPG4 CSTB CTNNA1 CTPS2 CTSC CTSH CTTN CUEDC1 CYB5R2 CYFIP2 CYP19A1 CYP1B1 CYSTM1 CYTIP DBI DCAF12 DCAF12L1 DCAF4 DCPH1 DCSTAMP DCTPP1 DCUN1D4 DDAH1 DDAH2 DDI2 DDOST DESI2 DHX33 DIPK2A DKC1 DLAT DLL1 DNAAF2 DNAJC16 DNAJC3 DNAJC8 DNM1L DUSP1 DUSP6 ECEL1 ECI2 EEF1A1 EEF1A2 EEF1E1 EFNB2 EGFL8 EGLN1 EHBP1 EHMT1 EIF1B EIF3E EIF4A2 EIF4B EIF4E3 ELANE EML1 EMP1 EMP2 ENO3 EPAS1 EPHB2 ERAP1 EVC EXOC6B FAM111B FAM20C FAM216A FAM234B FAM241B FBXO28 FBXO30 FCER1G FCGR2B FCMR FERMT2 FERMT3 FES FEZ2 FGFR1 FHL2 FMNL2 FNDC3A FOSL1 FOXD4 FOXM1 FUBP1 FUCA1 FUCA2 FZD7 G6PD GABBR2 GADD45A GALNT7 GAPT GAS2L1 GBE1 GCLM GEM GEMIN4 GGT7 GIMAP5 GIPR GLMP GMCL1 GMFG GNA13 GNA15 GNAQ GNG10 GNPDA2 GOLGA7B GOLM2 GPAT3 GPC3 GPC5 GPR183 GPR55 GPR85 GPRIN3 GRAMD1B GRIN3B GRK3 GRPEL2 GSN GTF3C2 GUCD1 GUK1 HCAR3 HDAC5 HEATR1 HEY1 HFE HFM1 HINT3 HIPK2 HK3 HLA-A HLA-B HLA-C HLA-E HLA-F HLA-G HMCN1 HMGCR HNRNPUL1 HOXA10 HOXB6 HOXB7 HPRT1 HS6ST1 HSD11B1 HSD17B4 HSPA4L HSPB7 HTATIP2 HTR7 HTRA3 HVCN1 ICAM3 ICE1 IFI27L2 IFNGR1 IGLON5 IL10RA IL1B IL6R ILRUN INF2 IPCEF1 IPO11 IPO4 IQCE ISCU ISG20 ISYNA1 ITGA1 ITGA6 ITM2C ITPKA ITPRID2 ITSN1 IVNS1ABP JADE1 JADE3 JHY JKAMP JMY JRK KCNH2 KCNN4 KCNQ4 KCTD15 KCTD17 KDR KIF21A KIF26A KIF3B KIR2DL4 KIRREL1 KIT KIZ KLF3 KLHL15 KRT10 L1CAM LAIR1 LAMTOR5 LANCL1 LARP1 LBH LCP1 LDAF1 LEPROT LFNG LHX2 LILRA2 LIMK2 LITAF LMBR1 LMNA LPL LRIF1 LRP1 LRP8 LRRC2 LRRC45 LRRC8B LRRK1 LSP1 LTB4R LURAP1L LZTS1 MACROH2A1 MACROH2A2 MAFG MAP3K20 MAP3K7CL MAPRE3 MARCO MARS2 MBLAC2 MBTPS2 MCCC2 MDGA1 ME1 MED12 MEIOB MEIS3 MELTF METAP1 METRN METTL21A MFAP4 MFGE8 MIB1 MICAL2 MIMS2 MINDY2 MITF MKRN1 MLH3 MLNR MLPH MLX MMACHC MMP17 MMP9 MPHOSPH6 MRPL33 MRPS27 MRPS30 MRPS6 MS4A3 MSANTD4 MST1 MT1E MT1G MT1X MTMR11 MTRR MTSS1 MTUS1 MUC1 MXRA8 MYBBP1A MYH9 MYL12A MYL9 MYO1C MYO1G MYO9A MYOF MZT1 N4BP2L2 N4BP3 NAA25 NAF1 NAMPT NANOS1 NARS2 NCAM2 NCR3LG1 NDC1 NDUFAF4 NDUFB2 NECAP1 NECTIN1 NEK1 NELFA NEU1 NEURL1 NEUROG3 NGLY1 NIP7 NOG NOM1 NOP53 NOTCH3 NPAS4 NPC1 NQO1 NR4A2 NR6A1 NRBF2 NRN1 NRP2 NRSN2 NSA2 NT5DC2 NTM NTSR1 NUDT16 OAT OSER1 OSGIN1 OSMR OXSM P2RY13 P3H2 PACC1 PAIP1 PAIP2 PALLD PAM PANX2 PAPSS2 PAXBP1 PBK PCF11 PCNP PCNX4 PCYOX1 PCYOX1L PDE9A PDGFB PDK4 PDLIM4 PECR PERP PFAS PGAP1 PGD PHACTR1 PHLDA3 PHTF2 PIERCE1 PIGR PIK3C2A PIK3CG PIR PLA2G4C PLCB3 PLEKHB1 PLEKHG3 PLEKHH3 PLOD1 PLSCR1 PLSCR4 PLXNB1 PM20D2 PNPLA6 POGK POLR1A POLR1B POLR1E POLR3E POU4F2 PPA1 PPAN PPARG PPM1M PPP1R14C PPP1R3F PPP4R4 PPT1 PPT2 PPTC7 PRAM1 PRDX6 PRKACB PRKAR1B PRKCB PRKCH PRMT3 PRRG4 PRTN3 PRUNE1 PSMB9 PSME3 PTK2 PTPN12 PTPRB PURA PUS7 QSOX2 R3HCC1L RAB11FIP2 RAB11FIP3 RAB12 RAB27A RAB27B RAB5C RAB7B RACK1 RALGAPA2 RANBP6 RASGRP3 RAVER2 RBSN RELL2 REV3L RFFL RGS2 RHBDL3 RHOC RHOQ RIMS3 RIOK2 RIOK3 RIOX2 RIT1 RLIM RMDN3 RMND1 RNF115 RNF167 RNF38 RNF41 RPAP2 RPAP3 RPP40 RPS6KA1 RPS6KA3 RRAD RRAS RRN3 RSPO1 S100A10 S100A3 SACM1L SAV1 SC5D SCAF8 SCARA3 SCG2 SCLY SCPEP1 SCUBE1 SDSL SEC61B SECTM1 SEMA3D SEMA7A SENP2 SERPINE2 SETD6 SEZ6L2 SF3B3 SFR1 SFXN3 SGK3 SGMS1 SH3BGRL3 SH3GLB1 SHISA4 SHOX2 SIGLEC11 SIGLEC16 SINHCAF SIRPB1 SKAP2 SLAMF7 SLAMF9 SLC10A7 SLC15A4 SLC19A2 SLC25A20 SLC25A39 SLC27A2 SLC30A1 SLC35A3 SLC35B4 SLC35E2B SLC35G1 SLC38A5 SLC43A3 SLC6A6 SLC7A11 SLC9B2 SLITRK4 SMAD9 SMARCD3 SMC1B SMN1 SMPD1 SMPD3 SNAI1 SNAPC3 SNAPC4 SNX7 SORBS1 SOX12 SPATA6 SPNS3 SPTA1 SRD5A1 SRPRA SRXN1 SS18 SSBP2 ST14 ST3GAL3 ST8SIA5 STARD7 STAT3 STING1 STK17A STK24 STK38 SULF2 SYN2 SYNE1 SYNJ2BP SYT3 TACC2 TAF10 TAGLN2 TALDO1 TANC2 TAP2 TARBP1 TASOR2 TBC1D2 TBC1D25 TBC1D5 TBC1D9B TBL1X TBXAS1 TCAIM TCF7L1 TERF1 TERT TESMIN TEX10 TFAM TFDP1 THAP10 THAP2 TIA1 TIPE2 TLR4 TM7SF3 TMC8 TMED10 TMED9 TMEM109 TMEM126B TMEM132A TMEM143 TMEM150C TMEM158 TMEM171 TMEM200A TMEM54 TMTC4 TMX3 TNFRSF11A TNFSF18 TNNT1 TNXB TOP1MT TP53I11 TPM2 TPST2 TRAFD1 TREM2 TRIM46 TRIO TSC22D1 TSEN2 TSPAN9 TSPYL4 TTLL12 TUB TUBB2A TUBE1 TUBGCP4 TUG1 TWIST2 TWNK TXNRD1 UBE2C UBE2E2 UBE2W UBL5 UCK2 UNC119 UNC5A UNKL URB1 URB2 USH1C USP13 USP36 USP49 UTP20 UTP23 VASN VAT1L VCL VPS54 VSIG10 VWA5A WASF1 WDR1 WDR3 WDR6 WDR81 WDTC1 WHAMM WLS WNT6 WNT7B XIRP1 XPO5 XPR1 YLPM1 ZBTB21 ZC3H12D ZCCHC9 ZFAND2A ZFYVE9 ZKSCAN2 ZNF230 ZNF250 ZNF267 ZNF274 ZNF283 ZNF33A ZNF354B ZNF366 ZNF419 ZNF426 ZNF451 ZNF550 ZNF566 ZNF649 ZNF670 ZNF697 ZNF7 ZNF703 ZNF711 ZNF749 ZNF804A ZNF829 ZNF84 ZNRD2 ZNRF3 ZSWIM4

Column: Table_12.xlsx-Cluster_4-6_Gene_Lists-Unnamed_3
Caption: _Clusters 4,5,6_Gene lists and Gene ontology analysis  Click here for additional data file
Genes (713): ABCD3 ABHD12 ABRACL ACADVL ACOT4 ACSL4 ADAM15 ADAM9 ADAMTS3 ADAMTS9 ADCY1 ADGRA2 ADGRA3 ADRA1B AEBP1 AFF2 AFF3 AFG2B AGPAT4 AGRN AGTPBP1 AIG1 ALDH1B1 ALDH2 ALOX12 AMOTL1 ANKRD33B ANKRD35 ANP32A ANTXR2 ANXA3 ANXA4 ANXA8 AOAH APBB1IP APOE APOL6 ARHGAP15 ARHGAP31 ARHGAP44 ARL1 ARL4A ARL5B ARPIN ARSA ARSB ASAP1 ATF2 ATP1B3 ATP6V1C2 ATP8B3 AURKB AXL B3GNT7 B3GNT9 BARX1 BASP1 BBS2 BCAR1 BCAT1 BCL11A BCL7A BEGAIN BEX1 BID BIRC2 BIVM BMF BNIP3L BOK BRK1 BST2 BTBD19 C12orf57 C14orf93 C1orf115 C1orf198 C1orf35 C2 C3orf80 C5 CACNA2D1 CAMK1 CAMK2D CASP5 CASZ1 CBS CCL23 CCL5 CCNA1 CCNI CD2AP CD300A CD52 CD74 CD80 CD9 CDC40 CDCA7L CDH23 CDON CDR2 CDYL CEBPD CELSR3 CEP120 CERS4 CFAP20 CFAP298 CFLAR CHD3 CHST13 CHST2 CHSY1 CIMAP1B CLEC7A CLPTM1L CNN3 CNR1 COG6 COL18A1 CORO1A COX10 COXFA4L3 CPXM1 CRISPLD1 CRK CST7 CTSZ CUL7 CXCR3 CYBB CYRIA DAB2IP DAP DAPK2 DBNL DCHS1 DCLRE1A DDHD1 DEFB1 DENND1B DENND1C DENND3 DEPP1 DESI1 DHX58 DIAPH2 DICER1 DIP2A DIRAS1 DKK2 DLGAP4 DMXL1 DMXL2 DNAI3 DNAJC17 DNHD1 DOCK4 DOK4 DPCD DRAM1 DSC2 DSC3 DSE DUSP11 DUSP2 DVL1 EBF3 ECHDC3 EEF1AKMT3 EEF2K EIF5A ELMO1 ELOVL5 EMB ENPP4 ENTPD1 EPHB1 EPHB6 EPM2AIP1 EPS8L3 ERG28 ERMAP ERV3-1 ESRP1 EXD2 F11R F13A1 FAIM FAM135A FAM135B FAM153A FAM162A FAM168A FAM171A1 FAM221A FAR2 FBLN1 FBN2 FBXL5 FBXO39 FCHSD2 FCSK FFAR2 FGD4 FGF2 FIGN FJX1 FLII FNBP1 FNDC3B FOXQ1 FPR2 FRY FYB1 FYN FZD3 GABARAP GABRR2 GALNT3 GAS6 GATM GBP3 GDA GEMIN8 GIPC3 GLRX5 GLUL GNA11 GNE GNS GOLGA2 GOLGA8B GORASP2 GPA33 GPCPD1 GPR27 GPRC5C GRAMD2B GRN GSAP GTPBP10 HACE1 HAL HAS2 HCK HECTD2 HEXIM1 HGD HHAT HIVEP1 HIVEP3 HMCES HMGB3 HNMT HOMER3 HOOK3 HOXA11 HOXA13 HS3ST3A1 HSPA2 ICAM5 ID1 ID2 IDO1 IFI27 IFI44 IFI44L IFI6 IFIH1 IFIT1 IFIT2 IFIT3 IGF2R IGFBP2 IGSF6 IKZF1 IKZF3 IL13RA1 IL2RB IMPDH1 INA INPP5E INTS2 IRF7 IRF9 ISG15 ISOC1 ISY1 ITGAM ITGB1 ITGB1BP1 ITGB5 ITGB7 ITGB8 ITPRIP JMJD4 JPT1 KANK2 KCNC3 KCNG1 KCNQ1 KDM3A KDM6B KIAA0930 KIAA1143 KIF26B KIFC2 KLF10 KLF5 KLHL23 KPNA3 KREMEN1 KSR1 LAMA3 LAMP1 LAP3 LCOR LGALS12 LGALS9 LGMN LIN7A LMAN1 LMBRD1 LNPK LRRC3 LRRC3B LRRC8C LTK LYN LYPLA2 MAEA MAGED2 MAN2B1 MANBAL MAP3K2 MAPK11 MAPRE2 MASTL MATK MC1R MCOLN2 MCOLN3 MCU MDFIC MED15 MED30 MFNG MIDN MIF4GD MILR1 MINPP1 MISO1 MLC1 MMS22L MMUT MPDU1 MPI MRC2 MROH6 MS4A4E MS4A7 MSH2 MSRA MX1 MX2 MXRA7 MYBPC3 MYCL MYD88 MYEOV MYO7A NAAA NAB2 NABP1 NAIP NAP1L3 NATD1 NBEAL2 NBPF19 NBPF6 NCF1 NCK2 NCOA7 NCOR2 NDEL1 NDRG1 NEDD1 NEU4 NEXMIF NFATC1 NFE2L3 NFKBIE NGEF NIF3L1 NIM1K NKD1 NLRC4 NLRP12 NOMO1 NPTX1 NPTX2 NR2F6 NR4A3 NRDC NTPCR NTRK1 NUAK1 NUDT19 NUP210 NUPR1 OAF OAS1 OAS2 OAS3 OASL OCLN OCRL ORAI1 PAG1 PAK6 PALD1 PAQR5 PAQR7 PARP14 PARP9 PAX5 PCDHB5 PCDHGA12 PCDHGC3 PCOLCE2 PCSK6 PDE3B PDE7B PEA15 PER1 PHGDH PHLPP1 PICK1 PIGV PIK3AP1 PIK3R5 PIP4K2A PITPNA PITPNM1 PLA2G4A PLAC8 PLD4 PLEKHF2 PLEKHO1 PLK3 PLOD2 PLOD3 PLP2 PLS1 PNMA2 POGLUT2 POLR1G POLR3B POPDC3 POU2F2 POU4F1 PPARD PPFIBP1 PPIC PPIF PPIP5K2 PPM1K PPME1 PPP1R27 PPP1R3G PRAG1 PRDM6 PRKAR2B PRKCZ PRNP PROB1 PRR5 PRRC1 PRTFDC1 PRX PSAT1 PSEN2 PSPH PTAFR PTCH1 PTGER2 PTP4A3 PTPRH PWP1 PYCARD PYGL PYGO1 QPRT RAD51D RAP2C RAPGEF1 RASSF2 RCBTB1 RCN1 REC8 REEP5 RELL1 RGS22 RHOBTB3 RHOU RIMKLA RIPK1 RNF130 RNF135 RNF141 RNF144A ROGDI RTL6 RUFY4 RXFP1 RYK S100A13 S1PR3 SACK1G SACK1H SAMD9 SAMD9L SAMHD1 SASS6 SAT1 SCARB2 SCN1B SCO2 SCRN1 SDC2 SEC24D SELENON SEMA3F SEMA4A SERINC2 SERPINA1 SERPINB1 SERPINI1 SESN2 SETDB2 SGK1 SGPP2 SH2D3A SH3BP5 SHMT1 SIGLEC1 SIPA1L2 SKA2 SKIL SLC10A4 SLC11A2 SLC12A2 SLC12A9 SLC1A3 SLC20A1 SLC23A2 SLC25A17 SLC25A37 SLC26A2 SLC2A10 SLC2A4RG SLC30A4 SLC31A1 SLC35F1 SLC36A1 SLC38A2 SLC39A10 SLC43A2 SLC44A1 SLC44A2 SLC49A3 SLC8A1 SLC9A7 SLC9A8 SLCO4A1 SMARCAD1 SMCR8 SMG9 SMIM10 SNAP47 SNTB1 SNX24 SOX4 SP100 SPAG4 SPART SPECC1 SPHK1 SPI1 SPTBN5 ST3GAL6 STAT1 STAT2 STAT6 STK26 STMN3 STX11 SVIL SYF2 SYN3 SYNJ2 SYNPO2 TAF1A TAGAP TAPBP TBC1D16 TBC1D17 TBX15 TCAF1 TCEA3 TCEAL8 TCF23 TCIM TEAD4 TES TEX264 TEX30 TFAP2A TFPI TG TGDS TGFA TGM2 TGM4 THEM6 THEMIS2 TIGD2 TIMP3 TKT TLCD3A TLR2 TM6SF1 TMED5 TMEM106B TMEM167A TMEM176A TMEM176B TMEM216 TMEM263 TMEM67 TMEM68 TMEM87A TMEM88 TNFRSF10C TNFRSF18 TNFSF13 TNFSF13B TNIK TOX2 TP53INP1 TRIM14 TRIM22 TRIM58 TRIM69 TRIM72 TRPM2 TSC22D3 TSHZ1 TTC9 TTL TVP23B TWF1 TWF2 TXNIP TYK2 TYMP TYRO3 TYW3 UACA UBXN8 UGT3A2 UPB1 USP30 USP31 UTP14C VAMP3 VAPA VASH1 VENTX VKORC1L1 WDR27 XAF1 XBP1 ZBTB1 ZBTB10 ZBTB38 ZC3H12A ZC3H4 ZDHHC11 ZDHHC21 ZFP36 ZFP36L1 ZNF117 ZNF124 ZNF217 ZNF257 ZNF282 ZNF354C ZNF362 ZNF37A ZNF385A ZNF395 ZNF420 ZNF507 ZNF525 ZNF527 ZNF584 ZNF589 ZNF723 ZNF98 ZNHIT6

Column: Table_12.xlsx-Cluster_4-6_Gene_Lists-Unnamed_6
Caption: _Clusters 4,5,6_Gene lists and Gene ontology analysis  Click here for additional data file
Genes (520): ABCA6 ABCA7 ACVR2A ADA2 ADAM19 ADAM28 ADAMDEC1 ADAP2 ADGRG3 ADORA2A ADORA2B AGBL5 AHR ALOX5AP ALX1 ANGPTL6 ANKH ANPEP ANXA2 ANXA5 AP1S2 APBA2 APLP2 APMAP APOC1 APOL3 ARHGAP10 ARHGAP26 ARHGEF40 ARID3A ARL2 ARPC1B ARPC3 ARTN ARX ATE1 ATP10A ATP6AP1 ATP6V0E1 BCL3 BCL6 BHLHE22 BIN1 BIRC3 BRSK2 BTG2 C1QTNF1 C22orf42 C3orf62 C6orf58 CA8 CACFD1 CALCOCO2 CALCRL CAMK1D CARHSP1 CASP1 CCDC125 CCDC86 CCDC88A CCDC90B CCDC97 CCL28 CCN2 CCND1 CCNYL1 CCPG1 CCR1 CCR7 CD101 CD209 CD34 CD36 CD44 CD5 CD53 CD82 CD83 CD84 CDKN1A CEACAM6 CENPH CENPV CERCAM CERKL CFB CFL1 CGN CHCHD3 CHN2 CHPF CKAP4 CLDN1 CLEC12A CLSTN2 CMKLR1 CMPK2 CNST CNTN4 COLGALT1 COMMD2 COTL1 COX7C CPVL CRPPA CSF1R CSF2RA CST3 CTSA CTSB CTSG CTSK CUL1 CXCR4 CYB5A CYFIP1 CYP26B1 DACH1 DDIT4L DDX60L DHRS7 DNAAF1 DNAJC5B DNASE1 DNASE2 DOCK10 DPP4 DPYD DPYSL2 DSG2 DTNA DTX4 DUSP5 ECM1 EDN1 EFEMP2 EFHD2 EFNA1 EGR2 EIF4E2 ELOA EMID1 EMILIN2 EPB41L3 EPHA7 EPN1 EPOP EPSTI1 FAM163A FAM222A FAM43A FCER2 FCGR2C FGD2 FGL2 FILIP1L FKBP9 FLT1 FN1 FNBP1L FRMD7 FSCN1 GAA GALC GALNT10 GAS7 GBP1 GBP2 GBP4 GCH1 GCNT2 GFRA2 GIMAP8 GK GLIPR1 GMFB GPR132 GPR137B GPR160 GPR68 GPRASP2 GPSM1 GPX1 GPX7 HEXB HK1 HLA-DPA1 HLA-DRA HLA-DRB1 HLA-DRB5 HLX HMGCS1 HPSE HS3ST3B1 HUNK ICAM1 IFI16 IFI35 IFNAR2 IFNGR2 IGF1R IGFBP4 IGFBP7 IGSF1 IGSF10 IL10RB IL1RN IL2RG IL36G IL6 IL7 IL7R INSIG1 IQGAP2 IRAK1BP1 IRF1 IRF8 IRS1 ITGA4 ITGA7 ITGAL ITGAX ITGB2 ITM2A ITPR1 JUNB KBTBD11 KBTBD6 KCNK13 KCNK5 KCNMB1 KCNQ5 KIAA1586 KITLG KLHL13 KLHL5 LACC1 LAMB3 LAMP3 LAMP5 LGR4 LIF LILRB1 LILRB4 LIMK1 LIPG LMO7 LPCAT1 LPXN LTA LY86 LYZ MACC1 MAF MAN2B2 MAP2K3 MAPK13 MAPK6 MAPKAPK2 MARCHF2 MCF2 MCUB MED29 MEFV MEGF6 MEIS2 MEP1A MEST MET MGAT4B MICAL1 MNDA MPEG1 MRAP2 MRPS2 MS4A14 MS4A4A MS4A6A MSC MSMO1 MSR1 MSRB3 MTSS2 MVP MXI1 MYBPH MYH14 MYO1B MYO1E NAPRT NCAM1 NCF2 NDFIP1 NEBL NEGR1 NEMP1 NEO1 NHLRC2 NHSL2 NIBAN1 NINJ1 NKX3-1 NLE1 NLRC3 NPEPPS NQO2 NRBP1 NRIP3 NRP1 NSUN5 NUDT4 NUP35 OGFRL1 ORAI2 OSCAR OTUD1 OTX1 P2RX4 P2RY1 P2RY6 PADI2 PAQR8 PARD3 PBXIP1 PCDH7 PCDHB13 PDE2A PDLIM1 PDSS1 PECAM1 PEPD PFKFB3 PGAP6 PGBD5 PGLYRP2 PGM2L1 PGR PIK3R3 PIM1 PKIB PKM PLA2G7 PLB1 PLBD1 PLBD2 PLEKHG4 PLTP PLXDC2 PLXNA4 PNCK PPCS PPM1L PPP1R26 PPP6R2 PRDM8 PRDX1 PRLR PROCR PSAP PSME2 PTGDS PTGS1 PTPN22 PTPN3 PTPRG PTPRJ PTTG1IP PXDC1 QSOX1 RAB3IP RABL6 RALGPS2 RAPGEF2 RASGEF1B RASSF4 RBM47 RDH10 RESF1 RFTN1 RFX7 RGL1 RGS1 RGS16 RHEX RHOH RNF157 RNF175 RNF223 RNH1 ROBO1 RPS6KA2 RPS6KA4 RRS1 RTL10 S100A4 SAMD5 SAMSN1 SASH1 SCCPDH SDC4 SEL1L3 SEMA4D SERPINB8 SERPINE1 SERPING1 SESN3 SFRP1 SFRP2 SGPP1 SH2B3 SH2D2A SH3D19 SHROOM1 SHROOM3 SHTN1 SIPA1L1 SIX3 SLC12A6 SLC12A7 SLC15A3 SLC1A2 SLC25A24 SLC35D2 SLC37A2 SLC38A1 SLC39A13 SLC39A14 SLC4A4 SLC51A SLC7A2 SLFN5 SMIM10L2A SMOX SMYD3 SNX17 SOCS2 SORL1 SOX13 SPEF2 SPINT2 SQLE SQOR SRC SRGN SRP14 ST3GAL2 STAR STARD4 STAT5A STBD1 STEAP4 STOX2 SVEP1 SYDE2 SYNGR1 SYTL1 TAB2 TBC1D12 TBC1D8 TCF4 TCF7L2 TCIRG1 TCN1 TCTA TCTN3 TENM3 TESC TFEC THBD TIFAB TJP2 TLR6 TLR7 TLR8 TMEM119 TMEM131L TMEM177 TMEM243 TMEM255A TMEM38B TMOD2 TMSB4X TMTC2 TNFAIP8 TNFRSF10A TNFRSF9 TNFSF15 TNIP2 TNIP3 TPCN1 TPM4 TRAF1 TRAPPC1 TRERF1 TRIM16 TRIT1 TRPS1 TRUB1 TSPOAP1 TULP3 UAP1 UBE3C UNC93B1 VAT1 VCAN VIM VOPP1 WARS1 WDR12 WNT3 ZCCHC2 ZFAND1 ZFTA ZNF132 ZNF33B ZNF45 ZNF506 ZNF569 ZNFX1 ZSCAN30

Column: Table_13.xlsx-Cluster_7_Gene_List-Unnamed_0
Caption: of DEGs (resulting from pairwise and nested comparisons) ( Supplementary Data Tables 11 – **13**)  _Cluster 7_Gene lists and Gene ontology analysis  Click here for additional data file
Genes (267): ABCA7 ADA2 ADAP2 ADGRG3 ADORA2B ALOX5AP ALX1 ANGPTL6 ANKH ANPEP ANXA2 ANXA5 APBA2 APLP2 APOC1 ARHGAP10 ARPC3 ARTN ATP10A ATP6V0E1 BCL3 BHLHE22 BIN1 BRSK2 BTG2 C3orf62 CA8 CAMK1D CARHSP1 CASP1 CCDC90B CCN2 CCND1 CCNYL1 CCPG1 CCR1 CD101 CD209 CD36 CD53 CD84 CEACAM6 CERKL CHCHD3 CKAP4 CLEC12A CLSTN2 CMPK2 CNTN4 COX7C CPVL CSF1R CSF2RA CST3 CTSB CTSK CUL1 CXCR4 CYB5A CYFIP1 DACH1 DHRS7 DNAJC5B DNASE1 DNASE2 DOCK10 DPP4 DPYD DSG2 DTX4 ECM1 EFHD2 EIF4E2 EMID1 EMILIN2 EPB41L3 EPHA7 EPN1 EPSTI1 FAM163A FAM43A FGD2 FGL2 FILIP1L FNBP1L GAA GALNT10 GCNT2 GFRA2 GK GLIPR1 GPR160 GPRASP2 GPX1 HEXB HK1 HLA-DPA1 HLA-DRA HLA-DRB1 HLA-DRB5 HS3ST3B1 HUNK IFI16 IFI35 IFNAR2 IGF1R IGFBP7 IGSF10 IL1RN IL2RG IL7R INSIG1 IQGAP2 IRAK1BP1 ITGA4 ITGAL ITGB2 ITM2A KBTBD11 KCNK13 KCNK5 KCNMB1 KCNQ5 KLHL13 KLHL5 LAMB3 LAMP5 LGR4 LILRB1 LILRB4 LIMK1 LMO7 LPXN LY86 LYZ MAF MAN2B2 MAPK13 MAPK6 MARCHF2 MCF2 MEIS2 MEST MGAT4B MICAL1 MNDA MPEG1 MRAP2 MS4A4A MS4A6A MSMO1 MSRB3 MTSS2 MVP MXI1 MYBPH MYO1B NCAM1 NCF2 NDFIP1 NEBL NEGR1 NHSL2 NIBAN1 NLRC3 NRP1 ORAI2 OSCAR P2RY1 P2RY6 PADI2 PAQR8 PARD3 PBXIP1 PCDH7 PDLIM1 PGBD5 PGR PKIB PLBD1 PLTP PLXNA4 PNCK PPCS PPP1R26 PRDM8 PRDX1 PRLR PTGDS PTPN22 PTPN3 PTTG1IP RABL6 RALGPS2 RFTN1 RHEX RNF175 ROBO1 RPS6KA2 RPS6KA4 RTL10 S100A4 SAMSN1 SASH1 SCCPDH SDC4 SEMA4D SERPINB8 SERPINE1 SFRP1 SGPP1 SH2B3 SH2D2A SHTN1 SIPA1L1 SIX3 SLC35D2 SLC37A2 SLC38A1 SLC39A14 SLC4A4 SLC51A SMIM10L2A SMOX SMYD3 SORL1 SOX13 SPEF2 SQOR SRGN SRP14 ST3GAL2 STAR SVEP1 SYNGR1 SYTL1 TBC1D12 TBC1D8 TCF4 TCIRG1 TESC TFEC THBD TIFAB TLR7 TMEM131L TMEM243 TMEM255A TMEM38B TMSB4X TMTC2 TNFRSF10A TNIP2 TPCN1 TPM4 TRERF1 TRIM16 TRPS1 TULP3 UAP1 UBE3C UNC93B1 VCAN VIM WARS1 ZCCHC2 ZSCAN30
